Paper: PMC8862414
Source: Rummagene, which extracts columns of genes from supplementary tables. Genes are given as human symbols even where the study used another organism, and not in the table's order.

Column: ACN3-9-181-s001.docx-0-Gene
Caption: for FCD IIa or IIb and the second common causative gene for hemimegalencephaly (Table **S1**)  Table S1. Distribution of the causative genes in patients with each type of focal cortical dysplasia or hemimegalencephaly  Click here for additional data file
Genes (13): PIK3CA, AKT3, NPRL2, TSC1, MTOR, RHEB, CNTNAP2, DEPDC5, NPRL3, TSC2, COL4A1, PTEN, AKT1
